Gene lists read by software from the paper's tables and supplementary files (Rummagene). Names were converted to human gene symbols, whatever the organism studied; row order is not kept.

Genes (8): AGFG1, ARC, CHGA, NEFL, NRN1, SCG2, SNAP25, ST8SIA2
Column: fncel-09-00318.nxml--Gene
Caption: Table **1**  Summary of expression of synaptic genes in AD and mouse modelsARCCHGAGRIANEFLNRN1NRX1NR4A1/2RABSCG2SNAP25STXSYTVAMP

Paper: PMC4548151
